Source: Rummagene, which extracts columns of genes from supplementary tables. Genes are given as human symbols even where the study used another organism, and not in the table's order.

Genes (12): AFP, DKK1, GAPDH, IL6, MDM2, MMP2, MMP9, MYC, RB1, TIMP1, TIMP3, TP53
Column: pone.0223252.s001.docx-0-Primers
Caption: PCR with a QuantiFast SYBR Green Kit (QIAGEN, USA) and the primers listed below (**S1 Table**)  List of primers used in this paper.(DOCX)  Click here for additional data file

Paper: PMC6768474
